Paper: PMC7816342
Gene lists read by software from the paper's tables and supplementary files (Rummagene). Names were converted to human gene symbols, whatever the organism studied; row order is not kept.

Column: ol-21-03-12448.nxml--Gene
Caption: as the control of RSK2. The primer sequences used for qPCR are listed in **Table I**  Primer sequences used for quantitative PCRRSK2CDKN2APUMADram 1PTENING3PSAT-1BaxRTK6GAPDHβ-actin
Genes (7): RPS6KA3, CDKN2A, BBC3, DDR1, ING3, GAPDH, PTEN
